Paper: PMC7877842
Source: Rummagene, which extracts columns of genes from supplementary tables. Genes are given as human symbols even where the study used another organism, and not in the table's order.

Column: CTS-14-317-s002.docx-0-Unnamed_0
Caption: differentially expressed genes within each category are stated in Supplementary Table S1 , Table **S2**  Table S2  Click here for additional data file
Genes (145): ABLIM1, ACTC1, ADM, AHNAK2, AMIGO2, ANKRD10, APOL3, ARHGAP24, ARHGAP29, ASNS, ATP2B4, B4GALT1, BMPR2, BNIP3, CALB2, CARMIL2, CCBE1, CCN2, CDH2, CDK2AP2, CEP68, CHAC1, CHMP1B, CLDN11, COL10A1, CPEB4, CSRNP1, CSRP2, CXCL8, DACT1, DCLK1, DDIT4, DIO2, DLX2, DNAJB9, DNAJC1, EDN1, EFR3B, FAM180A, FBXL5, FCRLB, FOXL1, GABARAPL1, GADD45B, GDF10, GPAM, GPRASP2, HAGHL, HDAC9, HERPUD1, HMOX1, HS3ST3A1, HS3ST3B1, ID3, ID4, IER3, IGF1, IGFBP3, IL11, IL1RN, IL21R, INHBA, KDM6B, KDM7A, KIAA1217, KRT15, KRT19, KRTAP1-5, LDLRAD4, LIF, LIMD1, LRRC4, LRRN4CL, MEDAG, MMRN2, MYO10, NLRP10, NOL4L, NOX4, NPTX1, NR4A2, NUAK1, NUPR1, P3H2, P4HA1, PARD3B, PARP10, PELI2, PGF, PITPNC1, PLEKHA4, PLEKHG4, PLOD2, PLPP3, PMEPA1, PPP1R14C, PRICKLE2, PRL, PSAT1, PTHLH, PTK2B, PTPRE, PTX3, RASD2, RBM24, RDH5, RIN1, S100A10, SAMD11, SKIL, SLC19A2, SLC29A1, SLC2A4RG, SLC39A10, SLC6A17, SLC7A11, SMAD3, SNAI1, SOCS2, SOX4, STC1, STEAP3, STK38L, STX11, STXBP6, SYNDIG1, SYNE3, SYT15, SYTL3, TFPI2, TGFB3, THSD1, TIAM1, TIPARP, TMEM171, TNFRSF1B, TPD52, TPM1, TRERF1, TSPAN13, TSPAN2, VEGFA, VSIR, XYLT1, ZFP36L2

Column: CTS-14-317-s001.docx-0-Unnamed_0
Caption: all of the differentially expressed genes within each category are stated in Supplementary Table **S1**  Table S1  Click here for additional data file
Genes (207): ABLIM1, ACTC1, ADM, AHI1, AHNAK, AHNAK2, AMIGO2, ANGPTL4, ANKRD10, AOX1, APOL3, ARHGAP29, ATOSA, ATP2B4, B4GALT1, BCL2L1, BMPR2, CALB2, CARMIL2, CCBE1, CCN2, CCN4, CD274, CD82, CDC25B, CDC42EP3, CDH2, CEP68, CHMP1B, CHURC1, CLDN11, CLDN4, COL10A1, COL5A3, CPEB4, CSMD2, CSRNP1, CSRP2, CXCL8, DACT1, DCLK1, DEPTOR, DIO2, DLX2, DNAJB5, DNAJB9, DNAJC1, EDN1, EFNB1, EFR3B, EIF4E, ENTPD7, ERCC6, FABP3, FAM167A, FBN2, FCRLB, FGF2, FKBP5, FOXL1, GABARAPL1, GDF10, GLI3, GLUL, GOLIM4, GPAM, GPRASP2, GRIA3, HAGHL, HBEGF, HDAC9, HMOX1, HS3ST3A1, HS3ST3B1, HTR2A, ID3, ID4, IER3, IGF1, IGFBP3, IKZF2, IL11, IL1RN, IL21R, INHBA, ITGA10, KDM6B, KDM7A, KIAA1217, KLF4, KRT15, KRT19, KRTAP1-5, LDLRAD4, LIF, LIMD1, LRRC4, LRRN4CL, MAPK11, MEDAG, MMP16, MMP19, MPC2, MT2A, MYO10, NAV2, NEK7, NGF, NLRP10, NOL4L, NOX4, NPTX1, NQO2, NR3C2, NR4A2, NUAK1, P3H2, PARD3B, PARP10, PCDH7, PCNX1, PCSK1, PDGFRA, PDK4, PELI2, PER1, PGF, PITPNC1, PLAAT3, PLEKHA4, PLEKHG4, PLIN2, PLOD2, PLPP3, PMEPA1, PODXL, PPP1R14C, PRICKLE2, PRL, PRPS1, PTHLH, PTK2B, PTPRE, PTX3, RAB3A, RASD2, RBM24, RDH5, RGCC, RIN1, S100A10, SACK1G, SAMD11, SH3TC2, SIRPA, SKIL, SLC19A2, SLC29A1, SLC2A13, SLC2A4RG, SLC39A10, SLC4A4, SLC6A17, SMAD3, SMAD7, SNAI1, SOCS2, SORT1, SOX4, SPECC1, SQOR, STC1, STEAP3, STK38L, STT3B, STX11, STXBP6, SYNDIG1, SYNE3, SYT15, SYTL3, TENM3, TFPI2, TGFA, TGFB3, THSD1, TIAM1, TIMP3, TMEM171, TNFRSF1B, TOM1, TPD52, TPM1, TRERF1, TSPAN13, TSPAN2, VEGFA, VGLL4, VSIR, XYLT1, ZBTB16, ZFP36, ZFP36L1, ZFP36L2, ZNF175, ZNF395, ZNF827

Column: CTS-14-317-s003.docx-0-Unnamed_0
Caption: each category are stated in Supplementary Table S1 , Table S2 , and Table **S3**  Table S3  Click here for additional data file
Genes (63): ADM, ANGPTL4, AOX1, APOL3, ASNS, CALB2, CCDC85A, CCN4, CD274, CDC42EP3, CHAC1, CIART, CLDN4, DDIT4, DEPTOR, EDN1, EFR3B, FABP3, FAM167A, FBN2, FBXL5, FKBP5, GDF10, GLUL, HBEGF, HMOX1, HTR2A, ID4, IER3, IGF1, IL11, ITGA10, MAPK11, MMP16, MMP19, MT2A, NAV2, NR3C2, NUPR1, P3H2, PCDH7, PCSK1, PDK4, PER1, PKIA, PODXL, PSAT1, PTK2B, RASD2, RBM24, RGCC, SH3TC2, SLC4A4, SLC7A11, SORT1, SQOR, STC1, SYTL3, TFPI2, TGFA, TIMP3, ZBTB16, ZBTB48

Column: CTS-14-317.nxml--Gene
Caption: and pathways with relevance for adaptive changes in hibernating bears is presented in Table **5**  Representative genes with significant differential expression: Winter vs. Control, Summer vs. Control, and Winter vs. SummerFold changeACTC1ADMANGPTL4APOL3COL10A1DEPTOREDN1HDAC 9HMOX1IER3IGF1IGFBP3IL11INHBAMAPK11PDK4PGFRGCCSMAD3SORT1TGFATIMP3VEGFA
Genes (22): ACTC1, ADM, ANGPTL4, APOL3, COL10A1, DEPTOR, EDN1, HMOX1, IER3, IGF1, IGFBP3, IL11, INHBA, MAPK11, PDK4, PGF, RGCC, SMAD3, SORT1, TGFA, TIMP3, VEGFA
